Gene lists read by software from the paper's tables and supplementary files (Rummagene). Names were converted to human gene symbols, whatever the organism studied; row order is not kept.

Genes (761): A2M, ABCC4, ACKR1, ACKR2, ACKR3, ACKR4, ACO1, ACTA1, ACVR1B, ACVR2A, ACVR2B, ACVRL1, ADA2, ADAR, ADIPOQ, ADIPOR2, ADM, ADM2, ADRB2, ADRM1, AGER, AGT, AHNAK, AKT2, AKT3, ALB, AMELX, AMH, ANGPT1, ANGPTL1, ANGPTL2, ANOS1, ANXA6, AP3B1, APLN, APLNR, APOBEC3A, APOBEC3G, APOD, APOM, AQP9, AR, AREG, ARRB1, AVPR1A, B2M, BCL10, BECN1, BID, BIRC5, BLNK, BMP1, BMP2, BMP4, BMP5, BMP8B, BMPR1A, BMPR2, BPHL, BPIFB1, BRAF, BRD8, BST2, BTC, BTK, C3, C3AR1, C5, C5AR1, CACYBP, CALCRL, CANX, CARD11, CAT, CBL, CBLC, CCL11, CCL13, CCL15, CCL18, CCL19, CCL2, CCL20, CCL21, CCL23, CCL24, CCL26, CCL3, CCL3L1, CCL4, CCL4L2, CCL7, CCL8, CCN1, CCN2, CCR1, CCR4, CCR5, CCRL2, CD14, CD19, CD1C, CD1D, CD209, CD22, CD244, CD247, CD28, CD320, CD3D, CD3E, CD3G, CD4, CD40, CD48, CD70, CD72, CD74, CD79A, CD79B, CD86, CD8A, CD8B, CDC42, CDH1, CDK4, CDNF, CETP, CGA, CGB3, CGB5, CGB8, CHGA, CHGB, CHIT1, CHP1, CHUK, CIITA, CKLF, CLCF1, CLDN4, CLEC11A, CMA1, CMKLR1, CMTM1, CMTM3, CMTM4, CMTM8, CNTFR, COLEC12, CR2, CRABP1, CRABP2, CREB1, CRH, CRIM1, CRLF1, CRLF3, CSF1, CSF1R, CSF2RA, CSF2RB, CSF3, CSF3R, CSK, CSRP1, CST4, CTF1, CTLA4, CTSB, CTSE, CTSG, CTSL, CTSS, CX3CL1, CXCL1, CXCL10, CXCL11, CXCL12, CXCL13, CXCL14, CXCL16, CXCL17, CXCL2, CXCL3, CXCL5, CXCL9, CXCR2, CXCR3, CXCR4, CXCR6, CYBB, CYLD, DCK, DDX17, DEFB1, DEFB126, DEFB4A, DES, DHX58, DKK1, DLL4, DUOX1, EBI3, ECD, ECPAS, EDNRA, EDNRB, EED, EIF2AK2, ELAVL1, ELN, ENG, EPOR, ERAP1, ERAP2, EREG, ESM1, ESRRA, F2R, FABP3, FABP5, FABP6, FABP7, FAM3B, FAS, FCER1G, FCGR2B, FCGR3A, FCGR3B, FCGRT, FGF12, FGF19, FGF2, FGF3, FGF7, FGF8, FGFR1, FGFR2, FGFR3, FGFR4, FGFRL1, FGR, FLT1, FLT3LG, FLT4, FOS, FPR1, FURIN, FYN, GAL, GDF11, GDF15, GDF7, GHRH, GIPR, GMFB, GMFG, GNAI1, GNLY, GNRH1, GPER1, GREM1, GREM2, GRP, GSK3B, GZMB, HBEGF, HCK, HCST, HDGF, HFE, HGF, HLA-A, HLA-B, HLA-C, HLA-DMA, HLA-DMB, HLA-DOA, HLA-DOB, HLA-DPA1, HLA-DPB1, HLA-DQA1, HLA-DQA2, HLA-DQB1, HLA-DRA, HLA-DRB1, HLA-DRB5, HLA-E, HLA-F, HRAS, HSPA1A, HSPA2, HSPA5, HSPA6, HSPA8, HTR3A, ICAM2, ICOS, IDO1, IFI30, IFIH1, IFITM1, IFNAR1, IFNAR2, IFNE, IFNG, IFNGR2, IFNK, IGF1R, IGF2, IGF2R, IKBKB, IKBKE, IL10, IL10RA, IL10RB, IL11RA, IL12RB1, IL12RB2, IL13RA1, IL13RA2, IL15, IL15RA, IL16, IL17D, IL17RA, IL17RB, IL17RC, IL17RD, IL17RE, IL18, IL1B, IL1R1, IL1R2, IL1RAP, IL20RB, IL21R, IL23A, IL27RA, IL2RA, IL2RB, IL2RG, IL32, IL33R, IL34, IL36G, IL36RN, IL37, IL3RA, IL6, IL6ST, IL7, IL7R, IL9R, ILK, INHA, INHBA, INHBB, INPP5D, INSR, IREB2, IRF1, IRF3, IRF7, IRF9, ISG15, ISG20, ITGAL, ITGAV, ITGB2, ITK, JAG1, JAK1, JAK2, KCNH2, KDR, KITLG, KL, KRAS, LANCL1, LBP, LCK, LCN2, LCP2, LEAP2, LGMN, LGR4, LGR5, LGR6, LHB, LIF, LIFR, LILRB3, LIMS1, LMBR1, LMBR1L, LOC102724971, LRP1, LRSAM1, LTB, LTB4R, LTB4R2, LTBP2, LTBP3, LTBP4, LTF, LYN, LYZ, MALT1, MAP2K1, MAP2K2, MAP3K14, MAPK1, MAPK14, MAPK8, MARCO, MAVS, MC1R, MET, MIA, MICA, MICB, MIF, MMP12, MMP9, MR1, MSR1, MUC4, MX1, MYDGF, NAMPT, NCK1, NCK2, NCOR2, NDRG1, NEDD4, NENF, NFAT5, NFATC1, NFATC2, NFATC3, NFATC4, NFKB1, NFKBIB, NFKBIE, NFYA, NFYC, NGF, NGFR, NOD1, NOD2, NOS2, NOX1, NOX4, NPPC, NPR1, NR1D2, NR1H4, NR2C1, NR2C2, NR2F1, NR2F6, NR3C1, NR3C2, NR4A1, NR4A2, NR4A3, NR6A1, NRAS, NRG1, NRG4, NRP1, NRP2, NTF4, NTS, OASL, OGFR, OGN, ORM1, ORM2, OSGIN1, OSM, OSMR, PAEP, PAK1, PAK2, PAK4, PDCD1, PDGFA, PDGFC, PDGFD, PDGFRA, PDGFRB, PDGFRL, PDK1, PGC, PGF, PGRMC2, PI15, PI3, PIK3CA, PIK3CB, PIK3CD, PIK3R1, PIK3R3, PIK3R5, PLA2G2A, PLAAT4, PLAU, PLAUR, PLCG1, PLCG2, PLSCR1, PLTP, PLXNA1, PLXNA3, PLXNB1, PLXNB3, PLXNC1, PLXND1, PML, POMC, PPARA, PPARG, PPIA, PPP3CC, PPP3R1, PPP4C, PPY, PRDX1, PRDX2, PRF1, PRKCA, PRKCB, PRKCQ, PROC, PSMB8, PSMC1, PSMC3, PSMC4, PSMC5, PSMD1, PSMD11, PSMD13, PSMD2, PSMD3, PSMD4, PSMD5, PSMD8, PSME1, PSME2, PSME3, PSPN, PTAFR, PTGDR2, PTGDS, PTGER2, PTGER3, PTGFR, PTGS2, PTH1R, PTHLH, PTK2, PTK2B, PTN, PTPN11, PTPN6, PTPRC, PTX3, RABEP1, RABEP2, RAC2, RAC3, RAET1G, RAET1L, RAF1, RARA, RARB, RARG, RASGRP1, RASGRP3, RBP1, RBP4, RBP5, RBP7, RELB, RFX5, RFXANK, RFXAP, RHOA, RIGI, RLN2, RNASE2, RNASE7, RNASEL, RORA, RORC, RSAD2, RXRA, RXRB, S100A1, S100A10, S100A13, S100A14, S100A16, S100A2, S100A3, S100A5, S100A6, S100A7, S100A7A, S100A8, S100A9, S100P, S1PR1, S1PR2, SAA1, SAA2, SBDS, SCG2, SCT, SDC1, SDC2, SDC3, SDC4, SECTM1, SEM1, SEMA3A, SEMA3B, SEMA3C, SEMA3D, SEMA3F, SEMA3G, SEMA4B, SEMA4D, SEMA4F, SEMA4G, SEMA5A, SEMA5B, SEMA6A, SEMA6B, SEMA6C, SEMG1, SEPTIN7, SERPIND1, SH2D1A, SHC2, SHC3, SLC11A1, SLC22A17, SLC29A3, SLC40A1, SLIT2, SLURP1, SOCS1, SOCS3, SOD1, SOS1, SOS2, SP1, SPINK5, SPP1, SRC, SST, STAT1, STAT3, STC1, STING1, SYK, SYTL1, TAC1, TAFA5, TAP1, TAP2, TAPBP, TAPBPL, TCF7L2, TEC, TEK, TGFB1, TGFB2, TGFB3, TGFBR2, TGFBR3, THBS1, THRA, THRB, TIE1, TINAGL1, TKFC, TLR1, TLR2, TLR3, TLR4, TLR7, TLR8, TMSB10, TMSB15A, TNC, TNFRSF10A, TNFRSF10B, TNFRSF10C, TNFRSF10D, TNFRSF11A, TNFRSF11B, TNFRSF12A, TNFRSF13C, TNFRSF14, TNFRSF17, TNFRSF18, TNFRSF1B, TNFRSF25, TNFRSF4, TNFRSF9, TNFSF10, TNFSF12, TNFSF13, TNFSF13B, TNFSF15, TNFSF4, TNFSF9, TOR2A, TPM2, TPT1, TRAF3, TRH, TRIM22, TRIM27, TRPC4AP, TUBB3, TXK, TXLNA, TYK2, TYMP, TYROBP, UBR1, UBXN1, UCN2, ULBP3, UNC93B1, UTS2, VAV1, VAV3, VCAM1, VEGFA, VEGFB, VEGFC, VEGFD, VGF, VIM, VIP, VIPR1, VTN, WNT5A, XCL1, XCL2, ZAP70, ZC3HAV1, ZC3HAV1L, ZYX
Column: 41598_2022_7286_MOESM2_ESM.xlsx-Sheet1-Supplymentary_Table_S1_immune-related_lncRNA_and_what_immune_function_it_might_be_involved_in
Caption: and coexpression analysis with immune genes downloaded in Immport to extract IRlncRNAs (Supplementary Table **S1**)  Supplementary Table S1

Paper: PMC8891323
